Gene lists read by software from the paper's tables and supplementary files (Rummagene). Names were converted to human gene symbols, whatever the organism studied; row order is not kept.

Genes (7): C1QTNF1 C1QTNF12 C1QTNF6 C1QTNF3 C1QTNF9 C1QTNF7 C1QTNF2
Column: 40001_2025_3188_MOESM1_ESM.xlsx-Sheet1-Unnamed_1

Paper: PMC12632012
